Gene lists read by software from the paper's tables and supplementary files (Rummagene). Names were converted to human gene symbols, whatever the organism studied; row order is not kept.

Genes (9): F7, F5, ATP5PF, F10, F8, F9, F11, F3, F2
Column: ijerph-19-16660.nxml--ID
Caption: research. All participants had minor children during their addiction and initial entry into treatment. **Table 1**  Demographics of the parents interviewedF1F2F3F4F5F6F7F8F9F10F11M1M2M3

Paper: PMC9779200
